Gene lists read by software from the paper's tables and supplementary files (Rummagene). Names were converted to human gene symbols, whatever the organism studied; row order is not kept.

Genes (5): TNF, TP53, IL6, AKT1, EGFR
Column: 41598_2025_Article_11019.nxml-Table_1-Primer_name

Paper: PMC12267510
